Paper: PMC7749178 (part 2 of 2)
Gene lists read by software from the paper's tables and supplementary files (Rummagene). Names were converted to human gene symbols, whatever the organism studied; row order is not kept.

Column: 41467_2020_20225_MOESM12_ESM.xlsx-T8_-_Limma_subtype_signatures-MES
Caption: predictions. We defined glioblastoma subtype RNA expression signatures (Supplementary Fig. 2 and Supplementary Data **10**)  Supplementary Data 10
Genes (1305): COL5A1 RILP PLCXD2 PRPF39 DOK1 NACC2 IL16 CXCL14 AADAT IL4R SLC16A5 ARPP21 SLC8B1 GDPD5 VASP RARRES1 CTSD LOC730098 TOR4A ARPC1B SIAE CFB ITPRIP DNASE2 RREB1 LGALS3 SGMS2 H4C16 SIGIRR RASEF HEPH TMEM150A KRT18 LCTL MYO1E PPARD SELENON GPR157 C5AR1 LDLRAD2 PGBD1 CLIC1 RIPK1 MYO1D ITGAM VAMP5 GNGT2 CAMP RALGAPA1 PARP4 ALDH3A1 ZNF285 FTH1 ZNF669 FMNL1 RHBDL3 TLR5 SWAP70 RC3H2 ZFHX3 ITGB7 PYHIN1 ANKRD36C COPZ2 NOD1 ELAVL3 COL15A1 ARL5B EPDR1 ANXA4 MNX1 SBNO2 CPSF6 PODNL1 CBR1 SHROOM3 DCSTAMP PPIC EMP2 TOP2B ZNF572 MAP2 ZNF292 SMO SLC22A15 ZNF397 ELK3 LAMB2 TPPP3 GPR171 FAM78A CD248 ZNF778 ACADS KCNE4 CNN2 CLASP2 PDLIM1 APOB IL10RB CCDC69 ZBTB10 ARSD MAPK8 SP4 S100A4 NEUROD4 RNF144B ZNF91 DLL1 CD302 SLC2A5 C16orf89 SLC10A3 TNFSF14 PLAU CXCR4 THAP9 PRICKLE3 PDE6B ATXN7L2 CMTM3 MXRA8 NSUN6 SLC16A13 SERTAD3 NBEAL2 SLC25A20 RHCG POLD4 ZNF772 SLC9A1 ZNF239 PLAUR RRAS DNAJC3 MFSD1 MYADM ZNF286A P2RX4 IL13RA1 SLC13A3 ZNF519 SVIL ZNF566 ITGB5 PTAFR SARDH MTARC2 CTSB YAP1 GPR137C MUC12 TMEM255B TRPV2 CLEC7A TMEM248 PARVA PML SLAMF6 IL7R WDR12 FBXW12 CCDC8 TBPL1 THBS1 CEP95 FGF17 VDR SMPD3 CCDC122 TNFAIP8 DDX3X LIMK1 YPEL1 CD5 HSPB1 TGOLN2 PPM1D EPHA2 TTC3 LGALS1 PRSS36 SLC15A3 SOX6 COL1A2 VGLL3 PHF11 SIL1 PDPN PIR B4GALT1 MAST1 ANGEL2 ZNF638 TGFB3 ANXA11 MAP3K13 RAC2 TRMT11 FHL2 MEOX2 ORAI3 S100A13 PMS1 ADGRE5 SH2B3 TIA1 PRKCH GPR151 TEC ASS1 ZNF207 TGM2 ARHGAP18 H2AJ ESYT1 EFCAB5 ATP8B3 IRAK3 GBGT1 TMEM176A FES LACC1 FKBP5 RCOR2 FKBP10 MPP1 SPIN3 RHBDF1 ZNF22 MAP1LC3C TMEM106A TMBIM1 SLA LRCOL1 RAB11FIP5 ZMYND12 MMP16 PTBP2 NKG7 HPS1 MGAT1 VASN SPAG4 ARSI PPY SLC66A3 DENND2D LRRC25 CERS2 MYBPC3 TBXAS1 KLHL13 AEBP1 LRP10 CD6 SH2D1A RPAIN ZSCAN9 DUSP23 FHAD1 VAMP8 SHF HCLS1 ICOSLG LAIR1 CREG1 SMPD1 ACAA2 CTF1 IQSEC1 ZNF737 KLF11 CLCNKB PNPLA4 TSEN2 LAPTM4A SLC43A2 ACSL1 ZNF250 FERMT3 KDM1A SAA2 HIVEP3 SUSD6 ADGRL3 PRKACA ALPK1 CD3E VNN1 RBKS SPI1 EVI2B PODXL2 KDELR1 ZNF418 APOBEC3H COTL1 IL2RG ZNF84 NINJ1 CNDP2 PTPN4 NOL4 NFKB1 RHOD WAS ZNF157 C6orf132 PLA2G5 LILRB2 TNFRSF11B MAP2K3 CASP4 SCAMP2 CCDC88A MANBA CHI3L1 RBM47 PLIN3 MBTD1 NTAN1 PNPLA2 CCL20 ALDH1A3 PLCG2 TEAD3 DAP RUNX2 BNC2 ZNF112 NSUN7 NKX3-1 FKBP9 OSTF1 CTNNA1 ANXA2 STAU2 ADAMTS2 TRIM34 FLVCR2 EVC DPEP2 SLC25A24 ERBB2 MT1M MYCN APOBEC3D PLEKHO2 CYTIP FSCN2 KHNYN LTF KRT7 FAM216A FLI1 NOVA1 MAP3K4 SDC4 LIMS1 MALL ANKRD36B ITGA11 LBX2 RRBP1 HSF2 BEX1 ERMAP PTPN18 ZNF649 ZNF333 CD52 C20orf204 ELF4 MYL5 MMP11 MAN1A1 IL23A FSD1 LRRFIP1 TCN2 FAM186B CEP192 TBC1D2B TGFBI ARHGAP9 ZNF25 GGACT CCRL2 TNFRSF9 UNC13D ARL11 GDPD1 PLEKHF1 STH FBXO17 STING1 FCER1G NLRX1 NMRK1 MTMR9 CYP11A1 SSH1 GMFG TMBIM6 APOBEC3G GIMAP1 DSCAML1 CD226 TMOD3 CTNNB1 STEAP3 ANTXR2 ADAMTSL5 TRIP4 EOLA1 BRI3 MYD88 DTX2 CEMIP SPAG17 TFAP2E GALNT12 KPNA5 TMCO4 APLP2 SH2D4A RPRM SLAMF1 TREML2 MYO1F ARHGAP30 TMEFF1 KHDC4 ZNF467 SLC29A1 ALOX5 CTSS FAH GSAP GOLGA8M MAPT SLC2A10 CEP70 COL8A1 MEX3A DUSP26 FMN1 GPR132 WASF2 PRR13 S100A11 TRIM6 CNOT12 APEX2 REEP4 ARHGAP1 CAVIN3 MYO1C LIPH TRPM4 EHD2 ARAP1 HFE SLC25A36 HDIP1 MAML3 DNA2 TET1 PLK3 ATAD2B RCSD1 LHFPL2 MEI1 CHML PPCS DNM3 PCDH15 ACAP1 STEAP4 SLC7A7 FUCA1 UACA CMTM7 SPATS2L SELE TMEM109 PHF6 PLXND1 TPP1 ATP8B1 PDCD1LG2 TMED9 FER1L5 OSCAR SHROOM1 CCNT2 BCL3 CSF1 COL1A1 KLHL26 SLFN5 PCK2 TMEM214 SH3BGRL3 SERPINB6 SENP6 PIK3R5 DNASE1L1 CDK19 CAVIN4 ASGR2 PLBD1 SMIM17 FGD5 AK7 PLTP JCHAIN BCLAF1 ZNF682 GAL3ST4 GALNT5 SS18L1 EHBP1L1 U2SURP CNKSR1 MAN1C1 SPINT1 FGR DPYD AXL LAPTM5 TNFRSF1B HNRNPR AP1B1 IL32 ADAMTSL4 SYNGR2 DYNLT3 RB1CC1 TNFRSF10A ZNF34 LYN SLC12A7 LTBP2 ZNF235 EFCAB7 FHOD1 RHBDF2 ZNF300 MOB3A C1RL ABHD11 NLRP3 SLCO2A1 BRWD1 PAMR1 MYH9 IFITM3 NKAIN1 C1orf54 MAN2B2 STX4 SLC11A1 SIT1 TNFAIP3 CRB1 FCHSD1 SKAP1 TNFAIP2 OSGEPL1 FBLN2 DENND3 MEDAG ZNF248 ALOX5AP ZNF75A PINLYP AKT3 UNC93B1 ZC3H12D PRKCD ZFP62 ARSJ PLOD3 EPHA1 RBM12 RAB3D PPM1L SLC39A6 ICAM1 AGPAT4 USP49 PTCD3 MSL1 ZNF891 SNX20 PYROXD2 TRAF1 DDB2 TPBG CXCL16 LILRB4 MDGA2 KCNQ1 PARVG NFKB2 SH2D2A CCR2 SYPL1 ZNF678 ZNF251 PTPN6 GSTK1 MSN DES PLEK CAPG SLC37A2 INTS7 HNRNPDL TMEM37 PIK3CD PTPRH NFE2 CHPT1 G0S2 COLGALT1 PPM1M TEX26 CASP8 RPLP1 CD40 GBA1 CIBAR2 EVA1C ZBTB35 STAT5A KCTD11 LGALS8 ZNF43 ZC3H12A F3 ADPRH TIGD7 GYPC KLRG2 KIAA1328 PRPF18 C1QTNF1 FMO4 APOBR CD3G OSMR KAT7 MNAT1 LRRC8E SAA1 RBMX GGT5 PROCR SACK1G SSC5D ZFP14 ARSL ZNF451 RASSF3 FAM114A1 CHTOP SEL1L3 SNX9 MYBPH SP6 MAOB LUC7L3 LRP1 B3GNT5 CD37 ENTPD1 APOBEC3F SAA2-SAA4 RAB11FIP1 GIMAP8 IGFBP4 TCIRG1 DRG2 LATS2 CFLAR THEMIS2 WBP1L SPAST TIPE3 FAM117B ST3GAL1 SRPRA CIMIP2C MYOF FBP1 TPCN1 WNK3 CCR5 SERPINH1 FLII PLBD2 FBLN1 PRR5 PLEK2 TMEM200B BAZ2B ZNF614 CD27 STOM ATL3 ZDHHC7 IL17RA SKA2 SLC35A2 BEND7 PERP EHD4 ITGB2 EID2B CEBPB FN1 TMT1A SQSTM1 ZBTB8A TAF1D SLC35C1 ACTN1 MT1G HCN3 CCP110 TNFRSF8 CTHRC1 TES TASOR2 HDHD3 LCN2 PCOLCE CHCHD10 TCF4 KCTD21 ZNF385A KCTD10 NFAM1 CCDC138 OR4K2 PTPN1 TTC12 ABHD14B ITGA5 SSH3 SLC28A3 RPRD1A AHNAK2 AFDN CASP8AP2 UPP1 BCAP31 TRPV4 BACH2 LITAF ANKRD26 PHKA2 MOXD1 CDK5R1 SYNPO BIRC3 SEC24D SYCP2L SCIMP KDELR3 MRC2 UBE3D ALDH3B1 ZNF146 SELPLG CR1 TAX1BP3 BTBD19 GRIK2 ANPEP STX11 MAP3K8 MGAT4B NOS3 NLRP12 ZNF714 ACSL5 CEP97 CPVL SELENBP1 TNFSF13 CNTN3 TBC1D9B DMC1 CPQ IFITM2 POGK CD7 FOXL1 CPD CST7 KATNAL2 TNFAIP6 LTBR CD163 ZNF704 MATR3 PSD4 FCGR2B NEK8 RELB KRT8 MFSD6L CIDEB CARD19 ZFP1 CD40LG ZSCAN26 PPARG GOLGA8H ITPRIPL2 FAM20A WDR75 ZBTB7B ACSS3 CYP27A1 RHOH CSF3R PLA2R1 SMAGP ACRBP DNAH9 CTBS MYL12A FXYD5 GSTA4 C3orf52 PLAAT3 GDAP1 STXBP2 MXRA5 TRPM2 HACE1 ITPR3 ZNF711 ZNF493 N4BP2 CXCL5 LDLRAP1 ACVR2A CASS4 SLC25A45 TLN1 PMP22 SOX2 TNFRSF1A KCNH8 SEC14L6 FAM120A DCAF16 ITGAX TMEM221 STK10 LRRC1 CAVIN1 CENPC ZNF10 JHY CYB561A3 YIPF1 CD55 SEC61A2 OAF QNG1 DOP1A SLC31A1 RHBDD2 SNX8 STPG1 ISLR MMP14 ADA2 INSM2 RUFY3 NPPA TMT1B IL18 RHOG PI4K2A KLF16 APCDD1L PXN SLC39A8 POU2AF1 APOBEC3C XKR8 ALG1 FURIN CSTB TRAF3 PRKCSH GRIA4 OLFML2A BGN ZDHHC22 CDCP1 ZNF431 SKOR1 FAM20C ZNF510 FLVCR1 ACACB BET1L DIO2 EFNB2 CSNK1D MAP4K3 SETBP1 HTATIP2 ZFP37 EYS GPNMB HTR2B PLS3 RAPGEF4 ZGRF1 SFPQ MYEF2 DOCK6 ZNF821 ADAM12 MDFIC ARK2C EPC1 ZNF565 CUL7 ABI3 SERPINA1 MARK1 AGO3 GALNT6 TRIT1 SHC1 IL2RA TTYH3 GPX8 CHID1 C1S SUV39H2 IMPA2 CES1 UBE2F GNG4 CHST9 DLC1 TGFB1 ZNF17 GALM P2RY6 BCL7B RARRES2 CAST OPLAH DAB2 CSTA ALMS1 ZNF337 CD164 TRIM56 ZNF74 DRC11 RIPPLY2 TOM1L1 LCP2 SCAI TRANK1 TBC1D1 PI3 ZDHHC5 GLMP ICAM3 CFAP90 GVQW3 GDAP1L1 ZNF726 TNFRSF14 ADGRB3 CD4 RIN3 PDLIM4 TLR2 EFEMP2 SLCO2B1 CSF2RB TCTA WDFY4 SERPINE1 PIPOX ZBTB8B ZNF429 ELP1 DRAM1 CD84 PPP1R18 IRF5 ARMCX4 NUAK2 AFG2A LEF1 DSE CD81 CLDN1 ABHD15 CRACR2A PIGB JMJD1C POGLUT3 ZNF782 CLDN7 PROM2 NRXN1 SEMA3F RAET1E STS TLCD3B TUBE1 PLA2G15 MPZL3 FAM110C ATP13A5 ATG7 GSDMD SCG3 TRIM38 NEK6 PGAP1 CMKLR1 CDKAL1 C3AR1 ICAM4 BHLHE40 CYP1B1 AQP5 GPSM2 LOXL1 GUSB ZSCAN16 NIPAL2 RFTN2 ADORA1 MICALL2 ZNF559 TIMP1 NPC2 NUDT16 FOSL1 ARHGAP29 G6PC3 ACSF2 SHFL MYLK CARD11 LMNTD2 BCL7A DNAJC22 CSF1R GPSM3 PHETA2 MKRN3 IQGAP1 DOK3 RNF135 LCORL NSUN5 SCNN1A HSPG2 CCSAP NUP35 DDIT4L TGFBR2 ASXL3 NAGA HEBP1 OLFML1 STRA6 TMEM169 ZNF226 RICTOR PHF21B ZNF708 PRDM1 OPHN1 DCTD PLAAT5 RFX8 LOXL4 EVC2 RAB17 SH3TC1 TFE3 RBPMS LAYN TNFRSF10B P2RY2 JADE1 ZNF253 OSBPL3 KHDRBS3 VRK2 TAGLN RBM12B RALB SSC4D LRCH2 CHD6 TMEM127 CASP10 ZNF620 ARSF TRIP6 CALHM2 ZNF644 KLRB1 TAGLN2 TMSB4X OLIG2 F11R MYL9 INTS8 ATP2A3 TTC38 SIGLEC9 GM2A CTSZ LEPROT TNFSF12 TMEM220 KLHL6 RILPL2 PCED1B JAK3 ALOX15B PDGFRB HDAC7 MVP KIAA1586 PLAGL1 ZNF254 CD300LB ENG VSIG4 CYB5R2 LAMC3 YIPF7 ACTB SLC25A43 NECTIN2 ZNF184 GRAP2 RAC1 ZNF121 POU2F1 ZNF439 UPK3A TXNDC16 RNPEP RENBP C3 GRN SLC43A3 ATP1A1 RMND5A DENND1C TNFRSF10D TCERG1 LRRC37B TTC7A NRROS CYP2S1 NEUROD1 GLCCI1 AMPD3 SCN3A MT1A ACVR2B LRRC32 STARD8 RASAL3 KIZ SERPING1 RAB34 RELCH CAPN1 HSDL1 FAM241A MAP3K6 SIGLEC16 ATOSB PURG SLC67A1 SLAMF8 SIPA1 PRAM1 RAB36 MAP4K5 B3GNT9 CD63 ZNF217 PMEPA1 SETDB1 MIB1 BANK1 TUBA1C GSTO1 KCNMB1 FBXO27 SLC49A3 MARVELD1 CALHM5 KIAA0408 MAN2B1 C1R GLB1 SLC1A6 MTPAP SOX4 MSR1 BAIAP2L1 TICAM1 CD177 SHPRH NOD2 TRDMT1 RNPEPL1 HDGFL3 MYCBPAP CXCR3 KIF5C ZNF639 SLC35F6 MICA MR1 PEAK3 H6PD TAPBP RBP1 PLA2G2C MICAL2 WIPI1 ZNF100 CD109 ELOVL1 TRIM33 EMP3 TNFSF15 TLCD2 MARCO EPC2 OGDH GNAI2 SYK PKM SERPINB1 GNA12 FMOD CHD7 CD151 ZNF133 NAGS ZNF491 ZSCAN23 STAT6 SENP7 GALNT2 TRAPPC1 MPZL2 ENAH SULT1B1 CREB3L2 PRF1 RIF1 FHL3 CD58 HEXA MGST2 MCTP2 JADE3 STIM1 FLNC ASB9 LUM SLC36A1 STEAP1 SBK1 RASGRP4 LAMA2 ZC3H8 ZNF484 CDA CHST6 RIPK3

Column: 41467_2020_20225_MOESM12_ESM.xlsx-T8_-_Limma_subtype_signatures-RTK_I
Caption: predictions. We defined glioblastoma subtype RNA expression signatures (Supplementary Fig. 2 and Supplementary Data **10**)  Supplementary Data 10
Genes (48): FAM241B CTNNB1 KLC1 ARHGEF10L EMP2 ZNF669 KCTD16 TICAM1 ZSWIM2 GRHL1 DGKI SLC35B1 MAST4 TMEM221 PARD6G QNG1 ZKSCAN7 NFIC COL9A1 PPP2R2A RFX2 CCNG2 LDAH ACIN1 RASL11B PNPLA2 GARIN5A PATE2 BMPER PSPN NADK SOX9 TMEM132C PODXL2 ZFHX3 PLD2 ZNF135 RGS8 KIF5C PRELID3B NOD1 ADGRL3 ULBP3 ZNF217 PTP4A1 RIMS1 NLRP11 ZFYVE1

Column: 41467_2020_20225_MOESM12_ESM.xlsx-T8_-_Limma_subtype_signatures-RTK_II
Caption: predictions. We defined glioblastoma subtype RNA expression signatures (Supplementary Fig. 2 and Supplementary Data **10**)  Supplementary Data 10
Genes (1019): MTMR8 MAP1LC3C SUGP1 ZNF570 ZNF446 EPB41L4B SLC44A5 DENND2A ZNF347 IRX2 OAS3 OTC PDZD2 ZNF433 RANBP3 FBXO17 CPNE4 SLC27A5 GATAD2A PTPN21 SLCO5A1 MMD PHF12 GATM FUBP1 TFCP2L1 CCDC9 MLLT1 DOCK10 ZNF250 DUSP4 GDNF ZNF844 ZNF615 ZNF784 PDPN ZNF320 XKR8 ELOVL2 ARHGAP22 SP8 VAT1L DOCK6 TRAM1L1 BLOC1S3 DPF3 TMEFF2 ZNF226 SLC35E1 EHD2 EPS15L1 SLC16A7 ZNF432 MPV17L NHSL1 PLCXD2 PRPF31 TRMT1L FZD7 PPP2R1A VAV3 OSBPL3 ZNF329 IL1RAP SHROOM1 FGD3 FHIT EVI2A ANXA5 COL28A1 GRAMD1A P2RY11 RNF207 TMEM248 ZNF772 AJUBA SPRY2 ZNF614 ZNF414 PRKCSH LGALSL CIRBP MYPOP PDCD2L KCNH1 RNF150 ZC3H12B WASHC3 TAGLN2 ADAM33 ACKR3 ERBB3 RAB3D CCDC71L LINGO3 GSK3A BEND4 POFUT1 RBM20 AP1M1 ZNF626 ZNF12 DES SSH2 EVA1C ZC3H4 DHX34 TRPM3 MIDN DPP9 WDR37 EPB41L3 MSRB2 TBC1D9 PTBP1 ATG4B B3GALT1 MAST4 ERCC1 PRR12 RAB11B UBALD2 CNGA3 ZNF841 LGR6 FHOD3 CPEB2 SYT6 SSBP2 CSMD3 TRIM28 CACUL1 SFMBT2 MKNK2 KIAA0040 TGIF2-RAB5IF FERMT1 ZSCAN22 KDM4B C20orf202 ZNF112 ZNF585A LRP12 EMILIN3 LRATD1 AKT2 ZNF528 SOBP CTU1 MED12L NKAIN1 TNPO2 TMEM209 PPAN NPEPL1 U2AF2 GDI2 CA10 RIN1 SGPL1 SKI RPS16 TMEM200A SNX21 CGNL1 ANO8 SLC44A2 ZBTB45 ARHGAP28 MED29 RAB33A ZNF780B LRFN3 ZNF581 FCRLA CEP89 FBXO15 KIAA1614 CLIC2 EPN1 PPP1R17 SIN3B KLF16 DCAF15 PLPPR1 ZNF561 TMEM237 ZNF420 SHOX2 PRKD2 ZNF254 ARHGEF26 ANKK1 GRWD1 DRG2 RSU1 COL11A1 FKBP10 FBXW10 AURKC C1QL1 SPRED1 GRIK2 YPEL2 ANO7 LFNG KCNH8 ZNF221 FBXL7 KLF9 GPI ZFHX4 ZYX ANKRD7 MACO1 NCOA3 OR4K2 U2AF1L4 ZNF551 RNF216 ZNF43 CDC123 XPNPEP1 ZNF548 ZNF585B VASN HAUS5 LRCH2 CITED2 CARMIL1 LRP4 LRRC34 DMPK MAU2 STK36 SLC25A16 SH3GL1 ZNF569 EHHADH ZNF227 ZNF671 PILRB GLYATL2 RCAN3 ZNF773 RHOJ CNOT3 ZFP69B MBOAT7 ZNF836 PPARGC1A CORO2A NOS2 ZNF574 SLC1A6 CCND2 BDH1 ZNF317 GAS1 NUP62 UBE2D1 PEPD KLHL29 ZNF573 ZNF222 TIMM44 PTGFRN CAVIN1 MAGEE1 GCDH SCRN1 EFCAB5 SYMPK SPRY4 ZNF814 TMEM221 PAK5 PPP5C MTARC2 ARMC9 TMEM154 CADM3 ZNF416 MYO9B YJU2B EMX2 CSTPP1 ADAMTS18 ERC2 PPP2R3A PDE7B ZNF568 ZNF266 TNRC18 OPA3 EYA2 UBE2E2 NUDT16 ZNF559-ZNF177 ZNF579 PABPC3 TIMM29 USP42 CEBPG ZNF264 PLEKHF1 CRTAC1 ZNF580 MCF2 SCN1A USP51 FGF10 ECD PINLYP MARCHF1 ATP6V1E2 TRIQK RAP2A ZNF566 CDNF FGFR3 TMEM161A SP4 CORO2B NCAM2 PTPN14 RALGPS2 PLPP4 CCDC61 MTPAP TDRKH EIF3K MAVS SHROOM3 CHST14 NOTCH3 REPS2 SIRPA CREB5 FABP7 GALNT14 DNAAF5 TFRC KLRG1 ZNF749 GLYATL1 RDH13 BMAL1 CDK6 LENG8 FBXO46 GRHL1 TASOR2 DMRTA2 ZNF667 SPHKAP ZNF333 ZFYVE21 FKRP ZSCAN1 TBC1D17 ANKS1B EHF ZNF497 ERF SHFL ZNF613 SCAND3 IGDCC4 IZUMO4 ENPP4 GYS1 MRC2 ZNF225 TM9SF1 ZNF224 ZNRF3 SPPL2B CFAP20DC SMIM7 ZNF793 C19orf47 FGFRL1 ZNF146 SPHK2 STRN4 ZNF653 PDE7A DCT TKTL2 EPAS1 LAMA2 NUDT5 STAM TNFRSF8 NABP1 ARG2 IRGQ ARSL P2RY1 CHERP TTYH3 VSTM2B RPS6KA6 SSH3 ZNF260 HOXB3 KBTBD2 ATG2A UPF1 EPB41 AGTPBP1 ZNF587B NPNT ZNF470 EFEMP2 ZNF230 ACTR1A TRAF6 DLC1 PCBP3 HELZ2 SEMA6A TMEM259 PGPEP1 SEPTIN11 ZNF473 MCMDC2 PNPLA2 DEPTOR FKBP5 MCF2L2 NEXMIF IRF2BP1 RAB9B ZNF616 PCSK5 AKT1S1 CUTC LPAR4 KANK2 ZFP64 ALCAM CLASRP ZNF160 ALDH1L1 SATB2 AQP5 NR2E1 KLRC4 ZNF124 ZNF350 DPY19L3 F3 ZNF180 ZNF804A JAG1 MOB3A FRMD4A C6orf15 KLRC3 CLCN2 DPYSL5 RAB3GAP2 ATP10A PACSIN3 NFKBIB DEDD2 MT3 LARGE2 KLRC2 TRPC1 POPDC1 FBXW2 ZNF677 OLFML2A TRIP10 ZNF20 ADAM19 RNF180 NDUFB8 S100A13 ATP13A1 MECOM SMO CLGN ZIC5 OSBPL10 IRF3 KRI1 MYADM ZNF223 LAMB2 TLE1 MRI1 GRB10 RNF217 FAM149B1 CDCA7L ZNF554 PABPC5 TICAM1 ZDHHC16 PTPRA BAG5 DCLRE1C MAP2K7 REXO1 CIMIP2C ZNF248 ACSS3 R3HCC1L ZNF681 VTI1A TBX2 ETV5 BCKDHB DPYS SLC4A4 NFIX TNFRSF19 VRK3 NSUN6 ZNF700 LDLR MRPS16 C9 FBLN7 UBOX5 CACNA1E PHF19 PVR TLK1 HEATR4 SWAP70 BRD4 LASP1NB ABHD17C SAFB2 NPAS3 SPRED2 PCDH19 ALDH18A1 KLF15 KCNE4 LAMA5 LGALS3 TRIB2 PSPN ZNF324 P2RX7 DOCK11 RHBDF1 ZNF417 ACSBG1 WIZ MYO10 ZNF865 RFX5 PDGFA ZNF14 FMNL2 ZNF136 FIZ1 NUDT19 TGIF2 SCAMP4 FOXG1 TMEM131 ZDHHC23 THEM4 SIX5 MEIG1 C1orf105 ZNF557 LHFPL6 ZNF606 BOC MCUB EYS SMYD3 GABRA3 AKAP8L ZNF576 EMP3 ZNF45 ZNF211 PDE10A PABPC1L ZNF521 TRIM5 STMN4 MINDY2 TMEM163 SEMA6D PLEKHS1 ZNF471 ZBTB7A CC2D1A FOXRED2 ZNF527 HSPB6 SOCS2 SDC3 FOXO1 PPA1 TRDN IRX1 ZNF71 SAFB ATRN MARK4 DOT1L ZNF235 ZNF699 C19orf44 GPATCH1 ALDH7A1 LINGO4 SLC25A23 SLC35G2 ZNF529 CACNA1A SGCD PLCD4 ZNF304 SFR1 RASAL2 SEC61G CCSAP ZNF780A CDH23 ZNF701 ADGRL2 ATP10B AGMO TYK2 CADPS OR4N2 RBM43 CDC42SE1 ZNF284 ZNF324B SMARCA4 AIM2 GTF2F1 ZNF584 ZNF530 MED26 ZNF582 ACACB FBXW9 ACTN4 IL1RAPL1 ZNF283 EVC ZSCAN5A INTS6L HS3ST3B1 FAM107B LENG1 HEXIM1 MYCL ZNF571 NUCB1 ZIK1 ZNF790 EXO5 ZNF460 AKAP8 BCL2L12 ABI1 ULBP3 DNAH10 GNG11 TMEM140 SALL4 PTDSS2 R3HDM4 MINDY3 SLC2A10 ZNF134 NAT14 PCDHB1 RAB34 PLCG1 CLDN10 GPR85 ZNF480 CCDC106 INHBB ADNP2 SORCS3 CDH4 ZNF181 SYDE1 SARS2 WHRN ARC FAM13C ZNF331 ADAMTS15 MEGF8 KCNK3 ANXA9 ADGRE5 CIC OAZ3 RHCE ARSJ ZNF506 TEAD3 ZNF783 ZNF441 TMEM216 MLLT11 ETV4 MCC POLE4 PCSK6 ZNF560 ZNF791 FAM133A ZNF17 KDELR1 TSPAN5 FOXC1 ZNF253 PMP22 PER1 GLI2 KIN POLRMT BICRA HSPBP1 GFRA1 MIER2 PROSER3 ANKEF1 CNTN3 ZNF526 ZNF444 TRIP4 KLHL4 POLR1G ZNF217 HES1 USP43 SHISA2 SLC44A1 ZFP30 MAP1LC3A VMAC TBC1D20 RNF24 RFX1 RAB27B B3GLCT UGT8 MLC1 MEOX2 ZNF766 ATCAY LSM14A UNC45A MEGF11 ZNF234 ZNF567 BCAM ZFP28 PHACTR3 CDC42EP4 DGKI ZNF875 RUVBL2 SLC1A3 MRPL4 VN1R1 NES PCIF1 HAPLN4 IGSF5 EPHA2 SNRNP70 MEIS1 GTPBP4 ZNF44 SCAF1 ZNF835 ZNF543 NR0B1 ZNF549 ACKR1 AFAP1L1 PNPLA6 EPHB4 RBAK EVC2 TCEAL2 MEX3B GRPEL2 PRPF18 GPR27 MDGA2 ARHGEF18 ARSD NAPA NEUROD4 FERMT2 MACROH2A2 PNKP ZNF611 SPRY1 RIN2 ATP5F1D ZNF461 ZNF383 TOGARAM2 MT1M ZNF135 HMX1 NETO1 ACSL3 SOX9 ZNF175 SMG9 MAGEH1 SIPA1L1 RAD23A DAPL1 JUND CLPTM1 ZNF426 CUX1 ZSWIM9 DCHS1 ZNF583 RASGEF1B SVIP ZNF587 ZNF507 EXTL3 DBX2 EVA1A FKBP9 SALL1 KLHL26 VSX1 PAF1 SLC10A4 CCNY FAM89A ZNF132 EXOSC1 ERCC2 AP3D1 TOM1L1 TUSC3 ZAR1 PLEKHG1 FGF13 FAM221A TRIP6 LATS2 CHMP2A SLC1A1 TMEM158 NUDT7 F2R ZNF558 TACR1 ZNF485 MED16 CXXC5 SIPA1L3 HSPA14 KCNJ9 RBPMS2 TLR4 PIPOX PLSCR1 ZNF155 XRCC1 PRICKLE3 ADGRG6 KHNYN CDH6 DMWD ZNF565 ARAP3 EGFR FLT3LG YAP1 GRIK5 KMT2B SULF1 PFN2 DNM3 COX15 EPC1 SAMD4A STAMBPL1 TM9SF4 GALNT13 GRIP1 ZNF419 ZDHHC11 MAP4K3 FBXL12 BASP1 PLEKHA4 RANBP17 ZFP36L2 LDB1 TRUB1 GRIK1 RPP30 PAK4 ITGB8 ZNF765 ENTPD5 NSUN7 CYTH1 MYH14 TBC1D30 MICU1 ARHGAP24 GARRE1 WNT2 RNF112 ZNF776 GNAI1 SUN1 ROBO2 PSRC1 SCN3A DAG1 WIPF3 ZHX3 FBXW10B VKORC1L1 TDRD12 BCKDHA NXN CCDC97 ZNF83 TOR1AIP1 MAB21L1 ADAMTS3 MIPOL1 RICTOR ZC4H2 AEBP1 ATRNL1 MZF1 NFIC HNRNPUL1 SUGP2 SORBS3 CCDC86 CMTM5 MYH15 TMT1B FBH1 TEAD1 MYO5C PCDH15 DENND2B RORA NMNAT3 ZNF550 ZNF628 ZNF829 PALM2AKAP2 ABI2 SNX22 RFX2 SMOC1 HEPACAM SH2D4A SCN11A RBCK1 ERVK3-1 ZFP69 CDH2 SMAP2 TOX3 PARP8 TULP1 QTRT1 SEMA3D KHSRP ZIC2 TRIM67 FZD5 ZNF805 RAVER1 COL25A1 ZNF492 B3GNT5 LBX2 TRIM56 DNAJB5 IPMK TMEM132C TRAPPC2B CYP7B1 PIK3C2G OTOGL CTH SLC27A1 POU3F2 PITRM1 MED25 SUPT5H NR3C2 RRBP1 NDN SCUBE3
